Gene lists read by software from the paper's tables and supplementary files (Rummagene). Names were converted to human gene symbols, whatever the organism studied; row order is not kept.

Genes (5): CLC LGALS1 LGALS13 LGALS4 LGALS8
Column: jcav12p2654.nxml--LGALS
Caption: Table **1**  Correlation of five LGALS gene expression with OS in different clinicopathological parameters in ovarian cancer patientsLGALS1LGALS4LGALS8LGALS10LGALS13

Paper: PMC8040711
